Paper: PMC13626595
Gene lists read by software from the paper's tables and supplementary files (Rummagene). Names were converted to human gene symbols, whatever the organism studied; row order is not kept.

Column: v1.xml-TABLE_2-Nearest_Genes
Genes (7): CD244, ITGA1, LIMK2, SMAD3, STK35, ZNF521, ZNF589
